Paper: PMC11048717
Gene lists read by software from the paper's tables and supplementary files (Rummagene). Names were converted to human gene symbols, whatever the organism studied; row order is not kept.

Column: biomedicines-12-00714.nxml-Table_1-Gene
Genes (12): ATM BARD1 BRCA1 BRCA2 CDH1 CHEK2 PALB2 PTEN RAD51C RAD51D STK11 TP53

Column: biomedicines-12-00714.nxml-Table_2-Unnamed_0
Genes (12): ATM BARD1 BRCA1 BRCA2 BRIP1 CDH1 CHEK2 NF1 PALB2 PTEN STK11 TP53
